Paper: PMC5628054
Gene lists read by software from the paper's tables and supplementary files (Rummagene). Names were converted to human gene symbols, whatever the organism studied; row order is not kept.

Column: v1.xml-Table_3-Gene
Genes (7): NFKB1, IL17A, IL6, IFNG, IL2, IL1B, NFKB2
